Paper: PMC6041561
Gene lists read by software from the paper's tables and supplementary files (Rummagene). Names were converted to human gene symbols, whatever the organism studied; row order is not kept.

Column: main.nxml--Riley_et_al_129
Caption: of these direct p53 targets were not regulated in the Cdkn1a-null genotype after treatment (**Table 1**)  Direct Targets of p53 Identified in Doxorubicin-Treated Mammary Tumors*ABCA1*AENAPAF1ASS1BAXBBC3BLOC1S2BTG2CCNG1CDC42BPGCDKN1ACYFIP2FAM212BFASGDF15GJB5ICAM1INPP5DISCUKANK3LAPTM5*LYNX1*MDM2*ORAI3*PHLDA3*POLH*RPS27LSESN2SULF2TNFRSF10BTOB1*TSKU*ZMAT3
Genes (17): CDKN1A, TAP1, BAX, LIF, MDM2, SCN3B, CCNG1, FAS, BTG2, GDF15, APAF1, TRPM2, TNFRSF10B, CTSD, IRF5, RPS27L, BBC3

Column: main.nxml--Allen_et_al_198
Genes (28): SULF2, CYFIP2, KANK3, INKA2, CDKN1A, TOB1, CCNG1, LAPTM5, CDC42BPG, AEN, MDM2, ICAM1, FAS, BTG2, ZMAT3, SESN2, APAF1, BBC3, GDF15, BAX, ASS1, ISCU, INPP5D, GJB5, PHLDA3, BLOC1S2, RPS27L, TNFRSF10B

Column: mmc2.xlsx-Trp53WT-Upstream_Regulator
Caption: “upstream regulators” of gene expression changes in treated Trp53WT, Cdkn1a-null, and Trp53-null genotypes, respectively (**Supplementary Table 1**)  Supplementary Table 1IPA of Upstream Regulation. IPA comparison analysis was run with all significantly regulated (FDR<0.05) protein coding genes from doxorubicin-treated Trp53WT, Trp53-null, and Cdkn1a-null tumors. Significance by overlap P value was determined in IPA using Fisher's exact test. Regulators with an activation z-score of ≥2 or ≤−2 were determined by IPA to be significant independent of P value
Genes (159): LEP, IFNGR1, CHUK, NR1H2, CFTR, REL, TOPBP1, INSIG1, TLR9, MYC, IFNB1, PPARA, STAT5B, APOE, KDM1A, SPI1, SPP1, CCR2, PSEN1, IL13, NR1H3, HOXA3, NQO1, MMP9, AKT1, NFATC2, CHEK2, RB1, RETNLB, IRAK4, TRIM24, TRPV4, PPARD, TFEB, IKBKB, PPARG, CYLD, TLR3, SOCS1, IL4, BNIP3L, CCR5, KDM5A, PTCH1, ZBTB33, COL6A1, PTPN11, SPIB, C5AR1, APP, IKBKG, HDAC1, STAT3, RBPJ, SASH1, RELA, FOXO1, IL1B, BID, SAMSN1, CYP51A1, TLR7, TCF7L2, ARHGAP21, STAT5A, TGFB1, GFI1, PTGER2, MEF2C, IFNAR1, DOCK8, EGFR, POR, HIPK2, IRF8, PEX5L, STAT6, JUN, CCR1, ATG7, SRF, CSF1, HOXD10, MYD88, DBI, CD47, VIPR1, LYN, STAR, NLRP3, AR, PPIF, TLR4, VEGFA, HDAC2, LTBR, IL2, TNFRSF1B, TNFRSF1A, NPC1, CREB1, EP400, TP53, IRF1, PLG, IRF3, PTGER4, STAT1, CHD4, OGA, SCAP, ENG, PARP1, PPARGC1A, DMD, RIPK2, CSF2, ACTL6A, FDFT1, MYB, CBFB, FOXA2, NR1I3, IRF7, DCN, TP63, NPC1L1, RPL22, TBK1, UTS2R, PRKCB, TICAM1, CASZ1, C3AR1, BAX, IL10RA, BTK, RRM2B, BCL3, RUNX1, MYT1, ID2, CEBPA, CDKN2A, MAPK14, OSBPL8, EGR1, NCSTN, NHLH2, TNF, NOD2, INSR, SOX2, HSF1, ATP7B, INSIG2, LDLR, IFNG, SMTNL1

Column: mmc2.xlsx-Trp53-null-Upstream_Regulator
Genes (50): STAT5B, IRF5, STAT1, BAK1, NFATC2, BAX, SAMSN1, RIGI, TBK1, PTGER4, IL10RA, PLK2, SOCS1, TRIM24, CGAS, IRF3, FZD9, MYD88, MAPKAP1, TLR7, DNASE2, IKBKE, PARP1, NR3C1, STAT6, NCOA2, GFI1, IFNAR1, TICAM1, SASH1, RICTOR, STAT3, ACKR2, IFNB1, ARHGAP21, IKBKG, PLK4, MAVS, TLR3, DOCK8, TNK1, STING1, IFNG, TNF, IRF7, TLR9, STAT2, FADD, TLR4, IL4

Column: mmc2.xlsx-Cdkn1a-null-Upstream_Regulator
Genes (306): NFKB1, TLR7, S100A8, OLR1, RARA, LTBR, ACTL6A, DOCK8, IFNGR1, TP53, PIK3R1, LIF, PTGES, VIPR1, RXRA, PEX5L, ZC3H14, FZD9, NCOA2, PTGER4, SOCS3, IRF8, ALOX5, SCARB1, GPX1, CYP51A1, NQO1, SAMSN1, FOXO1, BCL6, NHLH2, IFIH1, IL12B, USP18, SYK, OGA, PPARD, BCL3, IKBKB, IL1R1, CYP1A2, STAT3, REL, NSD2, PRKAA2, SCAP, TP73, PTGER2, IFNAR1, FADD, PTGS2, RXRB, TGFB1, KLF6, RRM2B, IL6, FLI1, C5, KDM6B, MAVS, PRDM1, KDM1A, SCD, NFKBIA, PLK2, FUT8, STAT4, CXCR2, RELA, TNFRSF17, STING1, DMD, LGALS3, HOXC8, IKBKE, PTH1R, CHADL, CDKN2A, VEGFA, THRA, TNK1, IL27RA, TBK1, ARNT, PTPN22, CD70, UBA7, PTPN6, TLR5, DCN, TLR3, NBEAL2, APOE, PTPRJ, ID3, IL2, STAT5A, BAX, MOG, IL13, HMOX1, JAK2, ATP7B, NPC1, IRF3, IL4, DNASE2, ABCG1, IL1B, TNNI3, CD40, IKBKG, ETS1, BACH2, ADIPOQ, STAT1, IL12A, CBFB, TNFSF12, IDO1, STAT5B, HES3, TNF, PSEN2, PROCR, TRAF2, CHEK2, ACKR2, LCN2, IL10, CSF1, INSIG1, ABCA4, SPIB, IL15RA, PSEN1, CXCL2, CCR2, INSR, CEACAM1, IFNL3, MAPKAP1, ID2, DICER1, IFI16, CSF2, IRF5, CXCL3, LYN, CCR5, CASP8, DMP1, IL11RA, IRF7, CFTR, SREBF2, DBI, LAMA5, IRF2, IL18, RNASEH2B, PAX5, CD38, RHO, NLRP3, CD28, CD5L, IFNG, IL23A, SASH1, POR, IFNB1, PPARA, IL17A, ZBTB16, BRD2, CAMP, NOD2, CGAS, NR1H3, NOS2, CREBBP, OSM, TNFRSF1A, TRIM21, PARP1, NR3C1, MED13, C5AR1, PLK4, SAA1, BTNL2, IFNA4, TICAM1, LEP, SLC13A1, ZBTB33, AGER, IRAK4, SHARPIN, MAPK14, KDM2B, EGR1, PLAU, RETNLB, ZBP1, CTSE, BID, PTPN11, RIGI, IL5, PTX3, ZFP36, IRF1, CYP1A1, ITGB3, ZNF106, NR1I3, FOXA2, IL10RA, THRB, NCSTN, TSLP, MAPK9, NR1H2, TLR9, PLA2G10, RBPJ, CD47, TOPBP1, RORA, TNFSF15, KRT17, ITK, NODAL, PPARG, OSBPL8, SOX2, TRPV4, HIPK2, TRAF3, MIF, IL17RA, SLC4A1, LEPR, TLR2, CREB1, CEBPB, STAT2, ACACB, MAP3K5, FAS, PPIF, DUSP1, SRF, TLR4, FDFT1, F2RL1, SIRT6, PTPRC, TSC2, PLA2G2D, CHUK, SPI1, SATB1, MAPKAPK2, CCR1, MAPK1, THBS4, INSIG2, RPL22, RPSA, ERN1, MET, RIPK2, MYT1, STAT6, IRAK3, CYP1B1, CRKL, TNFRSF4, MMP9, IRF9, GFI1, IL15, GPS2, SOCS1, C3AR1, IGF1R, MYD88, IL2RG, EBF1, CARM1, ARHGAP21, SQSTM1, NOS3, ABCA1, CD44, NFATC2, TRIM24, MARK2, TFEB, BAK1, RGS1, PRKCB, JUN
